Paper: PMC12445512
Gene lists read by software from the paper's tables and supplementary files (Rummagene). Names were converted to human gene symbols, whatever the organism studied; row order is not kept.

Column: KADI_14_2518285.nxml-Table_3-Protein
Genes (9): CASP3, GAPDH, MAPK1, MAPK14, NFE2L2, PLIN1, PNPLA2, PPARGC1A, SOD2
